Paper: PMC5907139
Source: Rummagene, which extracts columns of genes from supplementary tables. Genes are given as human symbols even where the study used another organism, and not in the table's order.

Column: 12918_2018_534_MOESM1_ESM.docx-0-Gene_symbol
Caption: Cells were then treated with 50 μM Herceptin (Roche, Switzerland) continuously for 2, 4, **1**  List of primers used for qPCR analyses of the expression of the DUSP mRNAs examined in this study. Description: All sequences are of human origin except for beta actin, which is from mouse. (DOCX 198 kb)
Genes (23): DUSP1 DUSP10 DUSP11 DUSP12 DUSP14 DUSP15 DUSP16 DUSP18 DUSP19 DUSP2 DUSP21 DUSP22 DUSP23 DUSP26 DUSP28 DUSP3 DUSP4 DUSP5 DUSP6 DUSP7 DUSP8 DUSP9 GAPDH
